Paper: PMC10871463
Gene lists read by software from the paper's tables and supplementary files (Rummagene). Names were converted to human gene symbols, whatever the organism studied; row order is not kept.

Column: nihpp-2024.02.05.24302355v1.nxml-Table_2-Nearest_Gene
Genes (13): APOC1 APOE BCAM BIN1 BLOC1S3 C1QL1 IGSF9B NECTIN2 PCGF3 RPSA SORL1 TOMM40 ZYX

Column: media-1.pdf-8-Unnamed_1; media-1.pdf-8-Unnamed_2
Genes (20): ADAM11 APOC1 APOE ARHGEF5 BCAM BIN1 C1QL1 CCDC43 CLASRP DBF4B GFAP IGSF9B JAM3 NECTIN2 PCGF3 RPSA SLC25A38 SORL1 TOMM40 ZYX

Column: media-1.pdf-12-Gene; media-1.pdf-12-Symbol
Genes (17): APOC1 APOE ARHGAP1 ARHGAP27 CBLC CLASRP CR1 DGKQ FAM180B FMNL1 MAP3K14 NDUFS3 SLC26A1 SLC39A13 SPPL2C TMEM175 TOMM40
